Paper: PMC8294091
Source: Rummagene, which extracts columns of genes from supplementary tables. Genes are given as human symbols even where the study used another organism, and not in the table's order.

Column: Table_1.XLSX-Sheet1-Par2
Caption: Click here for additional data file
Genes (15): HTR1E, PSMD1, RPS13, RPS15, RPS16, RPS18, RPS19, RPS21, RPS23, RPS25, RPS26, RPS27, RPS28, RPS29, RPS5
